Paper: PMC5720703
Source: Rummagene, which extracts columns of genes from supplementary tables. Genes are given as human symbols even where the study used another organism, and not in the table's order.

Column: pone.0189046.s009.docx-6-Please_remember_in_the_past_12_months_did_you_have_the_listed_food_and_if_yes_please_estimate_the_frequency_of_eating_and_the_amount_of_eating_every_time
Caption: Questionnaire 2 (English).(DOCX)  Click here for additional data file
Genes (5): ACKR2, CENPX, MAB21L3, UBA7, USE1
